Paper: PMC7724728
Source: Rummagene, which extracts columns of genes from supplementary tables. Genes are given as human symbols even where the study used another organism, and not in the table's order.

Column: 10020_2020_Article_245.nxml--Protein
Caption: we compared Nhlrc2FINCA/− and Nhlrc2+/+ NPCs with two-dimensional difference gel electrophoresis (2D-DIGE). 2D-DIGE revealed 2**1**  List of significantly changed proteins from 2D-DIGE identified by MS (p < 0.05, minimum 1.5-fold change)VCPANXA6PLS3SNX6hnRNP C1/C2UBL7GPD1LTIMM29UBA1PRDX6PSMA2FTL1RBM8APFDN2HIST1H4ADYNLRB1ABRACLPEA15BRK1
Genes (17): ABRACL, ANXA6, BRK1, DYNLRB1, GPD1L, H4C1, PEA15, PFDN2, PLS3, PRDX6, PSMA2, RBM8A, SNX6, TIMM29, UBA1, UBL7, VCP
